Paper: PMC10206181
Source: Rummagene, which extracts columns of genes from supplementary tables. Genes are given as human symbols even where the study used another organism, and not in the table's order.

Column: main.nxml--Gene
Caption: SNPs PNPLA3 rs738409 and TM6SF2 rs58542926 were significantly associated with NAFLD in all strata (**Table 1**)  NAFLD genetic association in multiple BMI strataSLC17A3-SLC17A2-TRIM38HFETM6SF2PNPLA3SGCDAPOE
Genes (5): APOE, HFE, PNPLA3, SGCD, TM6SF2
